Paper: PMC5940770 (part 37 of 49)
Gene lists read by software from the paper's tables and supplementary files (Rummagene). Names were converted to human gene symbols, whatever the organism studied; row order is not kept.

Column: 41598_2018_25357_MOESM4_ESM.xlsx-Pathway_database-Unnamed_524
Caption: we queried the induced DE genes in the MSigDB database32. Nine of the top 1**5**  Supplementary table 5
Genes (52): TAS1R2 LBR TBX19 TIMELESS MCM3AP KIR2DL1 REL SP1 LYN TCF21 TFAP2B GRIN2C SFTPD OR52E6 KIR2DS4 TP73 TMX1 RBPJ TBP OR4C16 RIPK2 UBR4 MAP3K13 SCN2B TBC1D8 SFRP1 FOXO4 MED26 SCG5 LHCGR NFAM1 LATS2 SPRR1A DNM2 PPP1R10 GHITM XRCC6 GLP1R SLC35A1 ICAM3 INTS2 PTPRT GRIK3 PPIE POU2F1 MYO1C FIS1 CYP19A1 SOCS3 HDAC5 LMX1B KAT6B

Column: 41598_2018_25357_MOESM4_ESM.xlsx-Pathway_database-Unnamed_525
Caption: we queried the induced DE genes in the MSigDB database32. Nine of the top 1**5**  Supplementary table 5
Genes (53): INTS3 ICAM5 NHEJ1 SOCS5 TFAP2C FPR1 SMG1 TIMM50 TRAF4 ULBP1 TCOF1 POU2F3 MAP3K2 MAGT1 PPIG KIR3DL2 MYO3A TBX10 MED30 SFTPD TBX2 OR4C3 SCN4A SHISA5 RELA SPRR1B PTPRU PPT1 SDF2 KAT8 DOLPP1 LCK LBR HDAC6 TAS1R3 CYP46A1 SP100 KIR2DL3 MALT1 FLOT1 ROCK1 YAF2 LRCH4 TBL1X OR52E8 MCM5 GIPC1 LHX1 GRIK4 GRM1 GLP2R TNF PTPA

Column: 41598_2018_25357_MOESM4_ESM.xlsx-Pathway_database-Unnamed_526
Caption: we queried the induced DE genes in the MSigDB database32. Nine of the top 1**5**  Supplementary table 5
Genes (54): GRM2 PQBP1 TFAP4 GRIN1 LHX3 NHLH1 IRAG2 KATNB1 TRERF1 TNFAIP8 IFNAR1 SH3GLB1 FPR2 SIRPG ROPN1B MAP3K3 CYTH1 GLRA1 INTS4 ULBP2 PPP1R8 KL TBX19 MCM7 SPRR3 SOD1 DOP1A MAN1A2 TIPIN TECTA RGMB SCN4B TBX21 MAP2K1 SMURF1 HDAC8 MYO6 YWHAH REST FLT1 LCK CRIPTO GKAP1 TAS2R1 LDLRAP1 PPY POU4F1 OR52H1 KIR2DL4 OR4C6 SP2 MED4 PXN SENP7

Column: 41598_2018_25357_MOESM4_ESM.xlsx-Pathway_database-Unnamed_527
Caption: we queried the induced DE genes in the MSigDB database32. Nine of the top 1**5**  Supplementary table 5
Genes (54): PRAF2 RHOA MED6 TEAD4 PRDM1 INTS5 MAP2K2 LEMD3 ULBP3 LDLRAP1 TGFB2 NHLH2 MYO9B GLA SEPHS1 GRIN2A SCN5A PQBP1 LRRC4C SON MDFI RPL17 RFX3 SPTA1 TNFRSF10D KDM4A TBX22 SIVA1 TFCP2 FLT3 GML OR4D1 TBX2 SNRK SHH PYCARD TREX1 MAP3K6 MAN1C1 DOP1B KIR2DS3 OR52I1 NDC1 POU4F2 FPR3 HELLS YY1 GRM3 IFNAR2 SP3 CYTIP TAS2R10 KLRC1 LHX6

Column: 41598_2018_25357_MOESM4_ESM.xlsx-Pathway_database-Unnamed_528
Caption: we queried the induced DE genes in the MSigDB database32. Nine of the top 1**5**  Supplementary table 5
Genes (54): MAN2B1 LIF MED7 KIR2DS4 SCN7A GRM4 SPTAN1 GRIN2B LSAMP TNFRSF18 P3H4 SERP1 RPS6KA2 TAS2R13 D2HGDH TRIM22 SIGIRR LEMD3 VASP FLT4 RHOB POU5F1 FRS2 MAP3K8 IFNGR1 MYOM1 OR52I2 MAP2K3 PRDM1 SOCS1 SP4 RGMB TGFBI TBX3 KLRC2 PRKCI TBX21 DPM1 KEL SLAMF1 ZBTB16 TFDP1 TFAP2A HEXIM1 TMPO MDFIC GLCE INTS6 NINJ1 SOST PRDX3 OR4D11 GNA11 PYDC1

Column: 41598_2018_25357_MOESM4_ESM.xlsx-Pathway_database-Unnamed_529
Caption: we queried the induced DE genes in the MSigDB database32. Nine of the top 1**5**  Supplementary table 5
Genes (53): RPS6KA4 SET SCN9A NSG1 TGFB1 POU6F2 GNA14 PREB TRIM25 MDM2 KIR3DL2 TOP1 GLG1 INTS7 GRIN2C SIN3A SLC20A1 TBX5 MAP2K4 LIG1 LIG4 PRDM4 MAP3K9 RIPPLY1 NINJ2 KLRF1 IFNGR2 ECPAS HEXIM2 OR52J3 VAV1 DPM2 TIMM10 PSAP SPEG SPTB MAP2K6 RHOC LSR SPI1 FRS3 PYY SPRR1A TNFRSF25 TAS2R14 FLVCR1 NAA15 P3H4 GRM5 OR4D2 ZBTB32 MED8 TBX22

Column: 41598_2018_25357_MOESM4_ESM.xlsx-Pathway_database-Unnamed_530
Caption: we queried the induced DE genes in the MSigDB database32. Nine of the top 1**5**  Supplementary table 5
Genes (53): SIRPG LIMA1 TGFBR1 VCAM1 LIG4 NKX2-2 TRIM26 TGFB2 GRM1 RHOG FOLH1 SCNN1A SLC35B2 MAP3K10 TOP2A FRZB MDM4 PREB TNFRSF6B ZBTB38 HGS RPS6KA5 MAP2K6 MEFV RNF14 PTGDS KLRK1 DAD1 TIMM13 GLRX MAP4K1 NAA16 SPIB LST1 TAS2R16 OR4D5 PPARA SPRR1B PRG3 SGK1 TCEAL1 OR52K1 TBX3 GRM6 KL LIG3 SPTBN1 INTS8 IGF2R SPHK1 QRFP GNA15 DPM3

Column: 41598_2018_25357_MOESM4_ESM.xlsx-Pathway_database-Unnamed_531
Caption: we queried the induced DE genes in the MSigDB database32. Nine of the top 1**5**  Supplementary table 5
Genes (54): FSHB TIMM8B TNFRSF8 TRIM28 TBX5 KIFAP3 PPARD MAP2K7 LY6H OR52K2 RNF4 HIC1 SRP72 NACA TOP2B SGK3 LIMD1 PRIM1 PRKAR1A SCNN1D GRM7 MEN1 GNAI1 GRM2 SLC44A2 KLRC1 DAPK2 SPI1 VHL KTN1 PTTG1IP RRAD RIPK1 QRFPR SPN FOLR1 MAP3K11 ELOC TAS2R3 MAP4K2 INTS9 TGFBRAP1 DRD1 ZEB1 LLGL1 GLRX2 IGSF1 OR4D6 ME1 SIRT1 SPTBN2 NKX2-6 TGFB3 LIMA1

Column: 41598_2018_25357_MOESM4_ESM.xlsx-Pathway_database-Unnamed_532
Caption: we queried the induced DE genes in the MSigDB database32. Nine of the top 1**5**  Supplementary table 5
Genes (54): DARS1 TGIF1 GRM3 PPARG RRAGC SPTBN4 PRKCG MECP2 MAP4K3 MAP3K12 OR52L1 TAS2R4 SPN FOLR3 KLRC2 TGM3 FSHR SQSTM1 RAMP1 LYN DCAF1 TNFRSF9 OR4D9 GNAQ TCEAL1 GLRX5 TOPBP1 HIF1A SLIT2 PYCARD MID1 MAP3K1 SIRT2 GRM8 L3MBTL4 KLKB1 ELOB RNPS1 LIMK1 SCNN1G NAP1L1 PRIM2 IGSF6 TIMM9 LMAN1 RIPK2 SIK1 SRPK1 IP6K2 LLGL1 TRIM29 ZFHX3 NKX6-1 DRD2

Column: 41598_2018_25357_MOESM4_ESM.xlsx-Pathway_database-Unnamed_533
Caption: we queried the induced DE genes in the MSigDB database32. Nine of the top 1**5**  Supplementary table 5
Genes (54): SCRN1 PYDC1 OR52M1 MAP4K4 PRKCQ LMO1 IL11RA PRKAR1A GLS2 KPNA3 SRPK2 LMAN1 MAP3K14 SMAD2 FYB1 RIPK3 TRPS1 ELOC LAMP1 LMAN2L MIS12 THRAP3 FPR1 RORB NLGN1 NAP1L2 GNAS MED1 RRAS TNFSF10 GRPR DAXX SRCAP TAS2R43 TOPORS ZBTB14 WAS ELOA MAP3K13 TGM5 HIPK3 GRM4 IPO5 OR4E2 SIRT4 SRSF10 LYVE1 PPARGC1A SIK2 RAPGEF1 SRCIN1 TMOD4 KLRF1 DRD3

Column: 41598_2018_25357_MOESM4_ESM.xlsx-Pathway_database-Unnamed_534
Caption: we queried the induced DE genes in the MSigDB database32. Nine of the top 1**5**  Supplementary table 5
Genes (54): TNFSF12 FYN IPO7 ZFPM2 FPR2 TNNC1 NAP1L3 KLRK1 PRPF6 PPARGC1B THY1 OR4F15 ELOA2 GNAZ SREBF1 RNF7 RAPGEF4 NME2 MAP3K2 MED12 SIK3 MAP3K3 TIAL1 SMAD3 SRSF12 TAS2R5 PRPF18 LMAN2L DRD4 RPL6 WSB1 LZTR1 IL12RB1 TP53 TSC22D3 DAZL SSH1 GUCY2D SIRT5 RREB1 MKRN3 RAB13 ELOB LMNB1 HIRA GLUD1 SRP68 KRT1 SEC22A LMO2 GRM5 OR52N1 LANCL1 MAP4K5

Column: 41598_2018_25357_MOESM4_ESM.xlsx-Pathway_database-Unnamed_535
Caption: we queried the induced DE genes in the MSigDB database32. Nine of the top 1**5**  Supplementary table 5
Genes (51): GRM6 SEC22B TNFSF14 OR4F16 TAS2R7 SST ZHX1 LMNB1 SIRT1 TNNC2 SMARCA1 ROBO1 MAP3K3 MAP3K7 IRF7 RAB14 MED13 PPIE TP53BP1 TIMELESS TCERG1 LMO4 SSH2 IL12RB2 GUCY2F TIE1 ELOA LAPTM5 PSEN1 SREBF2 KTN1 FPR3 HLF MAPK12 RTKN TSG101 G3BP1 PRPF3 KRT7 OR52N2 SLA2 MAB21L1 RPS6KA4 DRD5 STAG3 GLYAT GNG4 NAP1L4 RAPGEFL1 NMUR2 WWP1

Column: 41598_2018_25357_MOESM4_ESM.xlsx-Pathway_database-Unnamed_536
Caption: we queried the induced DE genes in the MSigDB database32. Nine of the top 1**5**  Supplementary table 5
Genes (53): LMX1B TAS2R8 PSMG4 ROBO2 GRM7 SMARCC1 TINAG MAP3K6 TIPIN ZHX2 L3MBTL4 LCT MAP3K8 YES1 ELOA2 TNNT1 TNFSF15 SIRT2 SSTR1 IRF9 RAB1A GNAS RPS6KA5 GYPB RUNDC3A TCF12 MRPL10 L2HGDH STAT2 DBH NAT9 MAB21L2 MED14 DSC1 SEC22C STAU1 OR52N4 SMAD2 FRS2 PTPA UBN1 RASD1 TPR IL13RA1 HMGA1 OR4F17 MAPK15 PRPF31 NNAT GNRHR LMO4 GAB1 ST3GAL6

Column: 41598_2018_25357_MOESM4_ESM.xlsx-Pathway_database-Unnamed_537
Caption: we queried the induced DE genes in the MSigDB database32. Nine of the top 1**5**  Supplementary table 5
Genes (51): MED16 ZHX3 FSHR SMAD3 S1PR2 TNNT2 OR52N5 MAPK3 GYPC NOG TNFSF18 TCF15 PQBP1 GNAZ GRM8 SEC23A LRCH4 TLE1 TCERG1 MAP3K8 RAB22A DSC3 TAS2R9 OR4F29 RORB PTF1A LAMP1 MAFB MAPK1 HMGA2 DBNL IL15 RREB1 YWHAB ST8SIA2 LDLR UBP1 MRPL12 SSTR2 GABBR1 TRIM27 RELA STK38L PRP4K NBN IRS1 STAT3 SMARCC2 LAMC1 SIRT3 GOLM1

Column: 41598_2018_25357_MOESM4_ESM.xlsx-Pathway_database-Unnamed_538
Caption: we queried the induced DE genes in the MSigDB database32. Nine of the top 1**5**  Supplementary table 5
Genes (54): TPM1 TCF12 TCF19 RPL17 TLE2 IL17RB DBT LETM1 MAPK4 TNFSF8 RRN3 S1PR4 MAPK10 PRDM1 SIRT4 ISCU GNPAT IRAG2 NCF4 GRPR HMGB1 OR52R1 MAL UHRF1 MRPL23 FUT1 SSTR3 PYCARD LRCH4 STOM DSCAM YWHAZ LRIT1 GOT2 STK36 REPS2 ST8SIA3 TLK1 NOTCH1 OR4F3 RAB26 LARGE1 MED17 LANCL1 ZMIZ2 GYPE TRRAP SMAD4 MAP3K9 GABBR2 PRPF6 SMARCD1 TBXA2R SEC23B

Column: 41598_2018_25357_MOESM4_ESM.xlsx-Pathway_database-Unnamed_539
Caption: we queried the induced DE genes in the MSigDB database32. Nine of the top 1**5**  Supplementary table 5
Genes (52): USF2 MAPK11 ZMYND11 SSTR4 GP1BA LRIT1 GABRA1 ISG20 SMARCD3 SMARCC2 NOTCH2 TEK PRPF8 SCAP MAP4K1 OR52W1 TLK2 TCF15 IL1R1 LATS1 MRPL40 SIRT5 RSF1 NCOA6 TSPYL2 SEC23IP IRAG2 HAS1 LRRC4C RAB2A MAML3 FUT7 ST8SIA4 TNFSF9 DST PYDC1 GOLGA1 LGR5 DCAF7 ZAP70 STOML2 LAPTM5 TLE3 TRDN TCF25 MED20 SUB1 GUCY2D RPS19 RGMB PRDX3 MAPK6

Column: 41598_2018_25357_MOESM4_ESM.xlsx-Pathway_database-Unnamed_540
Caption: we queried the induced DE genes in the MSigDB database32. Nine of the top 1**5**  Supplementary table 5
Genes (54): HMGB2 MAPK12 DTNBP1 GOLGA2 MAP1S LSAMP LATS2 DCT IL1RAP TCF3 TNP1 TTF2 LCT SUGT1 OR4F5 RUNX1 TCF19 TGFBR1 TRPC3 STAT1 FXYD1 GUCY2F HAS2 MRPL41 RAD17 RPS3A PREB SEC24B RAB35 ZNF136 PSMC5 SMNDC1 NOTCH4 MAPK8 SSTR5 NCR1 LRPPRC IRAG2 ISOC2 RGR SMARCE1 LHCGR SIRT6 OR56A1 MED21 SUDS3 SCG2 TMF1 TLL1 GP5 GABRA2 MAP4K2 ZBTB16 VAV1

Column: 41598_2018_25357_MOESM4_ESM.xlsx-Pathway_database-Unnamed_541
Caption: we queried the induced DE genes in the MSigDB database32. Nine of the top 1**5**  Supplementary table 5
Genes (53): OR4F6 TTN GOLGA3 DCTN1 HAS3 PTBP1 TGFBR2 PRG3 WBP11 RRAGA SUMO3 SMURF1 NPAS1 GYPB MT-ND1 GP6 ITGB3BP RGS1 MRPL42 TOP2A FXYD3 TRPV2 SECTM1 MED23 DCSTAMP RUNX2 SUFU LCK OR56A3 SEC62 MAP4K1 LSM4 TCF4 LSR LRPPRC GABRA3 DYSF MAPK13 TCF25 LIFR MAP4K3 LDLR STAT3 SOCS5 STK10 IL36R RAB3A HNF1A RAD50 MAPK8IP2 TNF ZNF143 SLC35A1

Column: 41598_2018_25357_MOESM4_ESM.xlsx-Pathway_database-Unnamed_542
Caption: we queried the induced DE genes in the MSigDB database32. Nine of the top 1**5**  Supplementary table 5
Genes (53): SMG1 SNAI2 LILRB2 WDHD1 LCMT1 OR4K1 MAP4K2 TUBG1 RUNX3 TTN LST1 LSM4 GYPC SEC63 RAD51 PRKAR1A IL27RA TP53 TNFRSF1A GP9 STIM2 MAPKAPK2 PTF1A GABRA4 RAB3GAP2 LETM1 SUMO1 HBEGF STK11 LSM6 RGS11 OR56A4 FXYD5 TCF3 MAP4K4 TCF7 IVNS1ABP EBI3 MRPL51 NDUFA1 DCTN2 THRA GOLGA4 RSF1 ZNF146 MED24 NPAS2 MAPK14 SORBS3 SURF6 SELENOS HNF1B TMEM176B

Column: 41598_2018_25357_MOESM4_ESM.xlsx-Pathway_database-Unnamed_543
Caption: we queried the induced DE genes in the MSigDB database32. Nine of the top 1**5**  Supplementary table 5
Genes (53): RGS12 RUVBL1 STK16 RAB5A WRN TNFSF13 SUPT3H TULP1 MRPL52 HNF4A NPHP3 RAD9A LYAR MED26 OR4K13 SFN JAZF1 OR56B1 RUNX1 MAPRE1 TP53AIP1 MAP4K5 MAPK3 IFNLR1 NDUFA13 LILRB3 LSM6 HCAR3 GPA33 PTGER3 TCF4 LGR5 GABRA5 DCTN3 TNFRSF11B SMURF1 EBP LCN1 SELENOS SUV39H1 FXYD6 SNCA TCF7L2 MAP7 PRKCG STK11 ZNF148 GYPE LY6H SP1 GOLGA5 TXNL4A THRAP3

Column: 41598_2018_25357_MOESM4_ESM.xlsx-Pathway_database-Unnamed_544
Caption: we queried the induced DE genes in the MSigDB database32. Nine of the top 1**5**  Supplementary table 5
Genes (51): NPPB TNP1 LNPEP DCTN4 STK17A SGK2 OR4K14 FZD10 MAPK12 CAVIN1 SUV39H2 GABRA6 XBP1 NDUFA2 HCN2 ECE1 TCF7 JMJD6 MED27 ZNF157 RGS14 MAPT RAB7A SPACA3 THRB IFNL1 TCFL5 SUPT4H1 TP53BP2 MAD2L1 HAS1 SUDS3 SNW1 RUNX3 RXRA TULP2 PRKCQ LYAR RARB LHCGR U2AF1 LYN GOLGB1 TNFSF12 MRPL55 MAPK7 LDLR HNF4G SNRK GPC1 OR56B4

Column: 41598_2018_25357_MOESM4_ESM.xlsx-Pathway_database-Unnamed_545
Caption: we queried the induced DE genes in the MSigDB database32. Nine of the top 1**5**  Supplementary table 5
Genes (53): SUMO1 NDUFA6 PTTG1 MRPS10 ZNF174 TP63 STK17B IL2RB XPA SPDYA TIE1 RXRA OR4K15 OR5A1 TCF7L2 GPC3 RGS16 MAPK15 SUPT5H LPAR2 FZD2 SGSM3 HNRNPA0 MED30 NPR1 MAB21L2 DDIT4 HCRTR1 MAD2L1 TEAD4 RASA1 LIFR GABRB1 MAF TYR SNX6 SYCE1 GOLIM4 ECE2 SOCS1 RABEP1 HAS2 TNNI3 U2AF2 MARK1 MAPK8 PRPF6 SERINC1 MAPT CNMD RYBP JRKL TP53

Column: 41598_2018_25357_MOESM4_ESM.xlsx-Pathway_database-Unnamed_546
Caption: we queried the induced DE genes in the MSigDB database32. Nine of the top 1**5**  Supplementary table 5
Genes (52): MAF LIMA1 PSEN1 NDUFA9 LILRB2 ECEL1 S1PR2 MARK2 SH2B2 GABRB2 XPC MAGT1 JUN FZD3 MAPK9 RB1 TADA3 MAEA TP63 IL2RG MAPK3 HCRTR2 OR4K17 SPHK1 RARB RABEPK DDIT4L LPAR3 WHR1 TLR10 GPC4 TPD52 UBB SUPT4H1 TP73 SPRR1A SYCE2 SAP18 SOCS1 GOLM1 RGS19 SFTPD MED4 NPR3 MRPS11 HAS3 TCFL5 OR5A2 UBE2I HNRNPAB ZNF177 TFAM

Column: 41598_2018_25357_MOESM4_ESM.xlsx-Pathway_database-Unnamed_547
Caption: we queried the induced DE genes in the MSigDB database32. Nine of the top 1**5**  Supplementary table 5
Genes (52): HBEGF UBR3 MAPK4 LILRB3 TFAP2A SPRR1B DDOST MED6 NDUFAB1 RARS1 UBTF IL4R STK3 HNRNPC MRPS12 MAPKAP1 RAC1 SH2D3A ZNF189 HFE RGS2 SPI1 FZD4 TLR2 NPTN LIMK1 TRAPPC2 RBAK MALL GABRB3 PSMG4 TP73 SUPT5H OR4K2 GOLT1B SOCS2 SGK1 GPC5 TEAD4 XRCC4 MAGT1 S1PR3 KAT2B EDA LPAR4 TPD52L1 SYNPO MAFB MARK4 SCAP OR5AC2 TAF1L

Column: 41598_2018_25357_MOESM4_ESM.xlsx-Pathway_database-Unnamed_548
Caption: we queried the induced DE genes in the MSigDB database32. Nine of the top 1**5**  Supplementary table 5
Genes (53): SRP72 SH2D3C PTF1A EDEM1 RGS20 LNPEP TRIM15 LIN7A TFAM MALL HLA-DRB4 RAE1 SPN OR4K5 NPTX1 IRAG2 TAF6L UTP18 RBBP8 XRCC5 GPC6 SOCS3 SAA1 TPT1 STK36 SCRT1 RB1 GOPC ZNF202 MED7 HNRNPD MAPK6 IL6R GABRD MAN1C1 NDUFB6 DDX19B MAPKAPK2 OR5AK2 TAOK3 MAS1 SH3BP4 TFAP2B FZD5 MAL KAT5 TAF5 MRPS15 HCAR3 UNC119 TMEM11 MARS2 TRAK1

Column: 41598_2018_25357_MOESM4_ESM.xlsx-Pathway_database-Unnamed_549
Caption: we queried the induced DE genes in the MSigDB database32. Nine of the top 1**5**  Supplementary table 5
Genes (53): TFAP2A HNRNPF MEIS2 SOCS5 RBFOX2 TNFRSF10A XRCC6 FZD6 HCN2 SAMD4A UTP20 EDNRA HLA-DRB5 MAST1 TAF8 SQSTM1 GABRE SH3BP5 MATK IL6ST SHOX RALBP1 UNC13B OR5AN1 RGS3 TFAP2C MAML3 GOSR1 MAOB OR4L1 SLC11A2 SRPK1 TAX1BP1 GPER1 LIPA TBCC RBAK MRPS16 LRP1 KAT6A TRAPPC2 STK38 MAN1C1 TRADD NR0B1 ZBTB18 MAPKAPK3 LPAR2 TRPS1 DDX20 MAPK8 NDUFS1 PYCARD

Column: 41598_2018_25357_MOESM4_ESM.xlsx-Pathway_database-Unnamed_550
Caption: we queried the induced DE genes in the MSigDB database32. Nine of the top 1**5**  Supplementary table 5
Genes (53): HNRNPM TTN MEN1 TRAF3 SIGIRR RGS4 DDX25 IL9R CMKLR2 TNFRSF10C MAST2 RBM14 GOT2 MAP1S SOD1 SAP30BP MRPS18A USH1C OR5AP2 TRERF1 EDNRB NDUFS2 HNRNPH3 NR2C2 TFAP4 TAX1BP3 LIPC SHC1 KAT6B PYDC1 TFAP2B SRPK2 STK38L FZD7 MASP1 MAPK8IP2 SLC13A4 MAP1A RAMP2 TARBP1 YBX1 ZNF24 LPAR3 UTP3 TBCD SSR1 RBBP8 LRP12 OR4M1 MATN3 HCRTR1 GABRG2 MAOB

Column: 41598_2018_25357_MOESM4_ESM.xlsx-Pathway_database-Unnamed_551
Caption: we queried the induced DE genes in the MSigDB database32. Nine of the top 1**5**  Supplementary table 5
Genes (53): GPAA1 STK4 USH1G LPAR4 SON DDX3X OR5AR1 TARBP2 SSB SLC14A1 MRPS18C OR4M2 TBCE NDUFS3 RGS5 MBNL1 RAMP3 TFB2M TRAF7 HNRNPR SART1 LRRC32 LIPE FZD8 TWIST1 INSR MASP2 GABRQ MAP4K1 METTL1 SHISA5 EEA1 SST NR2E1 MAPKAPK2 TRIM22 SIN3A ZNF254 MAP1A VCX RBFOX2 FYRD1 MAP1B MATK TFAP2C GPR12 HCRTR2 KAT7 TNFRSF10D RBPJ HOMER1 RAD17 YEATS4

Column: 41598_2018_25357_MOESM4_ESM.xlsx-Pathway_database-Unnamed_552
Caption: we queried the induced DE genes in the MSigDB database32. Nine of the top 1**5**  Supplementary table 5
Genes (53): MRPS21 RGS9 LIPT1 LTB4R EFNA1 FASTKD4 SSH1 NR5A1 TWIST2 TBX10 TFCP2 RAD50 OR5AS1 ITGA1 SLC14A2 GPC2 USH2A MAZ FZD9 MGMT HNRNPUL1 RELA DDX6 IRAG2 SCAP GABRR1 SIAH2 STRADA MAVS RANBP2 NDUFS4 KAT8 GPR137B MAP1S HPN OR4N2 SOST MAP1B TNFRSF11A HFE TFAP4 MAPRE1 SSTR3 ZNF263 SIRT1 TCHP RBM14 TRAIP VCX3A MAP4K2 YY1 MBP TRIM27

Column: 41598_2018_25357_MOESM4_ESM.xlsx-Pathway_database-Unnamed_553
Caption: we queried the induced DE genes in the MSigDB database32. Nine of the top 1**5**  Supplementary table 5
Genes (51): EFNA3 RHO MRTFB ITGA10 HLA-DRB4 TBX2 ZBTB17 STAMBP MRPS22 DECR1 MAP2 SIK1 NRCAM UBB LTB4R2 MAPK12 LLGL1 GABBR1 OR5AU1 UTRN TFB2M SSH2 NDUFS7 TFDP1 KDM4A ZNF274 VCX3B TCOF1 TBX19 TNFRSF11B LRP1 SIRT2 GABRR2 REST SPEG TRAPPC4 REEP1 STRADB RAD51 MBL2 RBM3 GPR15 MAPT SCG2 HNRNPDL HPS1 GPX4 TRIM28 MCAM MAP1LC3A SLC16A1

Column: 41598_2018_25357_MOESM4_ESM.xlsx-Pathway_database-Unnamed_554
Caption: we queried the induced DE genes in the MSigDB database32. Nine of the top 1**5**  Supplementary table 5
Genes (53): TBX3 DEDD UBE3A SLC16A10 ZNF281 ZBTB22 MARK1 GADD45B UTS2 TFCP2 GPR17 TRIAP1 LMAN1 RAD9A TGFB1 TNFRSF13B SIK2 LTK MRPS24 HRH1 MAPT STT3A HOXC5 MAP1LC3B TSC22D3 TERF2 RIC8B RFX3 MBTPS1 MLF1 SCIN LRP12 GABBR2 EFNA4 OR4N4 KDM5A MAP3K11 WDHD1 SPHK1 MDM2 NRDC HLA-DRB5 RER1 ITGA11 NDUFS8 MDGA1 GRB2 TBX2 ST3GAL6 RBM5 SIRT4 OR5B12 STIM1

Column: 41598_2018_25357_MOESM4_ESM.xlsx-Pathway_database-Unnamed_555
Caption: we queried the induced DE genes in the MSigDB database32. Nine of the top 1**5**  Supplementary table 5
Genes (53): OR4N5 GRM4 GADD45G TSPYL2 RBM6 LMTK2 TFDP1 RGMB GPR176 OR5B17 MCRS1 MARK4 MEF2A TRIM28 MDGA2 NRGN HRH2 ITGA2 UFD1 MAP4 ST8SIA2 SIRT5 TGFB1I1 RERE SPI1 WDR4 MRPS28 NDUFV1 HOXC6 TERF2IP LRRC32 SLC16A2 DEGS1 LY6E MLH1 ROR1 MAP1LC3C EFNA5 SIRPG SECTM1 TBX5 TBX21 RARB MARK2 STT3B KDM5B HNRNPM STK17A TNFRSF14 UTS2R ZBTB25 ZNF282 GABRA1

Column: 41598_2018_25357_MOESM4_ESM.xlsx-Pathway_database-Unnamed_556
Caption: we queried the induced DE genes in the MSigDB database32. Nine of the top 1**5**  Supplementary table 5
Genes (53): RHAG SPINK5 MAP1S LY75 TGFB1 NEFL HOXD13 GPR183 TSPO MEF2C OR5B2 SERPINF1 NRP1 MARK4 ZNF345 SLA2 RPS6KA5 STK17B TBX22 TSSK4 HRH3 ZBTB38 LTB4R STUB1 TGIF1 TNFRSF17 VAX2 SKIL RIPPLY1 GALR1 MDM2 ST8SIA3 MDK UGCG RASA1 GABRA2 LNPEP TGM1 KHDRBS1 DERL1 KMT2A MRPS35 HOMER1 SLC16A3 TCEAL1 OR4P4 MATK GRPEL1 WRN MAP4K2 EFNB1 RBMS1 ITGA3

Column: 41598_2018_25357_MOESM4_ESM.xlsx-Pathway_database-Unnamed_557
Caption: we queried the induced DE genes in the MSigDB database32. Nine of the top 1**5**  Supplementary table 5
Genes (52): MEFV THAP2 DERL2 HPN MAP2 RNF139 GPR19 SLA2 TCF25 HS3ST5 MARS2 MLLT1 ZNF35 NRP2 ST8SIA4 GALR2 OR5B3 MATN3 RHCG EFNB2 MEA1 SUMO1 TSSK6 RBMS2 TBX3 MAP7 GSK3B MDM4 KGD4 TNFRSF18 THRA STK3 SLC16A4 SLC20A1 KHDRBS3 ITGA5 GABRA3 RB1 HS3ST1 ZBTB48 SERTAD1 SPN OR4Q3 RRAGA TWIST1 VIPR1 WTAP LYVE1 NFKB2 TGFB1I1 LTB4R2 UNC5C

Column: 41598_2018_25357_MOESM4_ESM.xlsx-Pathway_database-Unnamed_558
Caption: we queried the induced DE genes in the MSigDB database32. Nine of the top 1**5**  Supplementary table 5
Genes (53): RRH LOX RNF14 NRSN1 SLC35B2 OR5C1 HSBP1 RHOB RBMY1A1 USH2A MKRN1 SLC2A4RG EFNB3 MERTK MSH2 THAP6 GSN TTN TGIF1 TAF1 CRIPTO XPO1 RBAK TWIST2 OR4S1 M6PR GPR20 SFN GABRA4 MAP3K11 MAST1 VSX1 HS3ST2 ZBTB6 DERL3 HPS1 SLC16A5 MEF2A NFYA TBX5 STK4 TNFRSF1A ZNF350 LTK STAT1 ECPAS MLLT6 MBNL1 SRGN MAPRE1 GALR3 ITGA8 THRAP3

Column: 41598_2018_25357_MOESM4_ESM.xlsx-Pathway_database-Unnamed_559
Caption: we queried the induced DE genes in the MSigDB database32. Nine of the top 1**5**  Supplementary table 5
Genes (52): WDR1 STK10 HSF2 MEF2B GABRA5 SLC16A6 NRTN UTP3 SFTPD DES RHOT1 SLC44A2 LY6E TCEAL1 TIAL1 GAP43 MSH3 OR4S2 KANSL1 UBB ZNF354A NFYB EGF METAP1 TXNDC5 XPO7 RBBP8 RNF4 GSTZ1 MLST8 TAOK3 HS3ST3A1 ZBTB7A LOXL1 HRH1 MMS19 MAPT THRA MAP4 TERF2 SRSF10 MAEA TIMELESS SMAD2 MAST2 STUB1 TNFRSF1B MBP ITGA9 GPR21 OR5D13 RXFP3

Column: 41598_2018_25357_MOESM4_ESM.xlsx-Pathway_database-Unnamed_560
Caption: we queried the induced DE genes in the MSigDB database32. Nine of the top 1**5**  Supplementary table 5
Genes (53): OR4X1 GABRA6 TXNL1 METAP1D STK11 GTPBP4 ZEB1 S1PR1 MC1R ITGAD SMAD2 OR5D14 HRH2 RHOT2 RBFOX2 CRIPTO RBPJ MSH6 RORB MRC1 EGFR TNFRSF25 GPR22 UTRN TINF2 XRCC4 LY75 DFFA MAL GAS6 MEF2C HS3ST3B1 LOXL2 TMF1 UBE2N HSF2BP THRAP3 MARK4 MATK TERF2IP WFS1 SLC16A7 SUPT4H1 NRXN1 ELOC MNAT1 ZNF367 NFYC MAP4K2 SMAD3 MSANTD4 SHISA5 SRSF12

Column: 41598_2018_25357_MOESM4_ESM.xlsx-Pathway_database-Unnamed_561
Caption: we queried the induced DE genes in the MSigDB database32. Nine of the top 1**5**  Supplementary table 5
Genes (53): MCL1 XCL2 GCG SMAD3 XRCC6 SLC16A8 RBM14 STK16 HSF4 MNT ZFHX3 TIAL1 SMAD4 GABRB1 UBB MARS2 TNFRSF4 OR5D16 TIPIN UBE2V1 RBPMS GPR25 MRC2 EIF2B1 SUPT5H MYBBP1A HRH3 NKX2-5 SST MARCO HS6ST1 LYPD3 ZNF396 CCAR2 VAMP5 RPL6 MAZ TNF METAP2 MAP7 OR4X2 LPXN RIMS1 TGFB1 GUCY1A1 ELOA DFFB ITGAE SIRPG MEF2D TESK2 S1PR2 NRXN3

Column: 41598_2018_25357_MOESM4_ESM.xlsx-Pathway_database-Unnamed_562
Caption: we queried the induced DE genes in the MSigDB database32. Nine of the top 1**5**  Supplementary table 5
Genes (53): RBPJ YWHAG SSTR1 GCGR HS3ST1 TGFB1 REST KIF20B EIF5A MEPE STK17A TNFRSF1A TMF1 GUCY1B1 MT2A WHRN MYH6 MDFI TGFB1I1 TCF12 MBL2 VANGL2 SIVA1 ITGAM ZNF423 TMPO S1PR3 HTR1A GPR3 OR51A2 SMC1A MNX1 TNFRSF6B SLC17A1 XRN2 UBE2V2 OR5D18 UBE4B LYVE1 TAB2 LRP2 RPAIN NTF3 MEX3B MATR3 GABRB2 RPS6KA4 SMARCA1 NOD2 MAPRE1 HSPA1B MAS1 ZFP36L2

Column: 41598_2018_25357_MOESM4_ESM.xlsx-Pathway_database-Unnamed_563
Caption: we queried the induced DE genes in the MSigDB database32. Nine of the top 1**5**  Supplementary table 5
Genes (52): RIPPLY1 SSTR2 MPG SLC17A2 ELMO1 TGFBR1 UNC13B NTNG1 GYPC RPGR ZFX NPAS2 SOCS1 GPR31 STK17B HTR1B GABRB3 MYH7 SLA2 LRPAP1 TNKS MEST TNF HTATIP2 OR51A4 MAPT TNP1 MBTPS1 YEATS4 ZNF45 RPS6KA5 VAX2 OR5F1 TNFRSF8 SMARCA2 MGAT4A DGCR8 TAF8 TCF15 KIF22 MDGA1 GDF10 UBN1 TGFB2 M6PR YWHAH MTOR ITGAX HS3ST2 MC1R RELA S1PR4

Column: 41598_2018_25357_MOESM4_ESM.xlsx-Pathway_database-Unnamed_564
Caption: we queried the induced DE genes in the MSigDB database32. Nine of the top 1**5**  Supplementary table 5
Genes (53): RREB1 TCF19 MX1 MC2R MAEA HTR1D UBP1 TNFRSF1A OR51A7 TGFBI NTNG2 SMARCA5 MYH9 ZBED1 ZHX1 HTATSF1 RPH3AL SSTR3 RNASE2 SAG GYS2 ZNF354A VCX3A OR5H2 DGKD HS3ST3A1 WHR1 NPR3 REN TP53 LTB TNFRSF9 MRE11 ITGB3 MCRS1 TNNC1 TGM3 TAOK2 ADGRL4 MGAT4B SLC17A3 MARK4 SLAMF1 SOCS2 UNC5C GABRD GDF15 MDGA2 ZNF593 MCL1 GPR32 KIN MGP

Column: 41598_2018_25357_MOESM4_ESM.xlsx-Pathway_database-Unnamed_565
Caption: we queried the induced DE genes in the MSigDB database32. Nine of the top 1**5**  Supplementary table 5
Genes (52): MAL HUS1 NR6A1 GDF5 UTP11 NUMBL SOCS3 MRPL12 EMCN RNASE3 MC3R HS3ST3B1 MX2 SSTR4 DGKI ITGB4 OR5H6 MYL3 TNPO3 HTR1E TAOK3 UBTF RPL11 ZNF74 SLC17A4 HACL1 VEGFA TNP1 MDM2 TNNI3 LTBP4 ZHX2 MDK MARS2 MCM2 TCF25 SLC20A1 TP63 RSF1 STK3 GABRE TGIF1 REST OGA SCTR OR51B2 SMARCAL1 ZBTB16 TGM5 MKKS GPR34 KLF10

Column: 41598_2018_25357_MOESM4_ESM.xlsx-Pathway_database-Unnamed_566
Caption: we queried the induced DE genes in the MSigDB database32. Nine of the top 1**5**  Supplementary table 5
Genes (52): TIMM50 KLF11 NSL1 HS6ST1 WAS UHRF1 ZHX3 LTK TNNT2 TP53 MRTFB SOCS6 SLC17A5 ODAM MEA1 MCM3 TP73 ZCRB1 DGUOK STK36 MYL4 TOMM22 MC5R RNASE6 TBC1D8 HUWE1 TCF3 THY1 GABRG2 VCP HADH ITGB6 OR5I1 RUNX1 HTR1F EMD MSC SSTR5 MYD88 OR51B4 RPS19 GDF9 MID1IP1 GPR35 RFX3 MDM4 MATR3 SMARCB1 SLC35B2 ZNF76 SHC1 MARCO

Column: 41598_2018_25357_MOESM4_ESM.xlsx-Pathway_database-Unnamed_567
Caption: we queried the induced DE genes in the MSigDB database32. Nine of the top 1**5**  Supplementary table 5
Genes (52): LYN OR5J2 RGMB SMARCC1 DDI2 SHC3 HADHB MYO18A GDI1 MAS1 OR51B5 RUNX2 ITGB7 MERTK VDAC1 SLC17A7 TRAK1 STAB1 TNP1 MEF2A ZIC1 CILK1 GPR37 MINK1 NCAM1 SOD1 MYL5 DHCR24 MKX GABRQ MSH2 MBTPS1 SLC44A2 MCHR1 TCF4 ZNHIT3 NUFIP1 TBK1 TLK1 ZAP70 TENM1 STK38 RNASEH1 UIMC1 TPRA1 ZMAT5 TP63 HTR1A EMP1 HTR2A MCM7 KLF6

Column: 41598_2018_25357_MOESM4_ESM.xlsx-Pathway_database-Unnamed_568
Caption: we queried the induced DE genes in the MSigDB database32. Nine of the top 1**5**  Supplementary table 5
Genes (51): OLFM1 RUVBL1 MCL1 ZBTB16 STAT3 RNASEH2A OR5K1 NCF2 SOS1 STK38L GDI2 MIPEP NUP107 UTF1 TCF7 TOP1 VEGFA HAO1 SIGIRR MEP1A MLF1 TP73 ZMIZ2 MCRS1 SLC50A1 ZMYM3 OR51B6 ITGB8 MC1R MEF2B TLK2 METAP1 TIMELESS ICMT FASTKD4 RTP1 EMP2 KLHDC3 HTR2B TRAPPC2 TRAM1 DHCR7 SMARCC2 GPR39 HTR1B MAGT1 RIPPLY1 SLC18A1 MYL6 GABRR1 MSH3

Column: 41598_2018_25357_MOESM4_ESM.xlsx-Pathway_database-Unnamed_569
Caption: we queried the induced DE genes in the MSigDB database32. Nine of the top 1**5**  Supplementary table 5
Genes (51): ZMYM4 NCF4 RTP2 TRERF1 TRAK1 SIK2 TBX2 MIS12 VWC2 OR51D1 ZNF148 MCM2 TIMP1 MSH4 KMT2A RNF139 MEF2C MALT1 ID4 TREM1 GPR4 HTR3A GABRR2 SPHK1 MEP1B HTR1D KLHL7 ITLN1 MYL6B RXRA OR5K2 VDR TOP2A TCF7L2 TM4SF4 SLC18A2 MDM2 NUP133 RNASET2 HAO2 ONECUT2 ZBTB7B DHRS1 SMARCD1 SLIT2 MC2R METAP1D STK4 STIM2 ADGRE1 GDNF

Column: 41598_2018_25357_MOESM4_ESM.xlsx-Pathway_database-Unnamed_570
Caption: we queried the induced DE genes in the MSigDB database32. Nine of the top 1**5**  Supplementary table 5
Genes (50): ZIC1 OR5L1 NUP153 SLC18A3 MSH5 TIPIN VEZF1 MED1 ZMYM6 TREM2 GEM ITPR1 HTR1E TRIM22 TCFL5 DHRS4 KPNA1 RNF14 SPRED1 OR51E1 MC3R RTP3 ZBTB18 STRADA ADGRE2 TBX3 GAL3ST1 STK11 RYBP NCK1 METAP2 SIRPB1 MCM3 HAUS2 MKKS MLXIPL OPHN1 MERTK MEF2D MYL9 WRN TOP2B GPR42 SMARCD2 IGF1 HTR3B TRAPPC2 MAN1A2 SMAD2 TM4SF5

Column: 41598_2018_25357_MOESM4_ESM.xlsx-Pathway_database-Unnamed_571
Caption: we queried the induced DE genes in the MSigDB database32. Nine of the top 1**5**  Supplementary table 5
Genes (50): TLE1 SLC19A1 TP53 TBX5 MMP9 MAN1C1 GALNT3 RNF4 XIAP OR51E2 S100A11 VHL OSTF1 MED11 MKNK1 ZIC2 MET DHRS9 MEX3B PTGDR2 NEDD4 IGF1R ZPR1 KPNA2 SMAD3 MYL11 MSH6 TEAD4 TRIM24 NUP160 HTR4 TNK1 ADGRE3 MC5R MCM7 SUDS3 HTR1F RTP4 JAG2 ZNF124 HAX1 MEOX1 SLA2 OR5L2 GFRA2 SPRED2 TRHR TRERF1 SMARCD3 STRADB

Column: 41598_2018_25357_MOESM4_ESM.xlsx-Pathway_database-Unnamed_572
Caption: we queried the induced DE genes in the MSigDB database32. Nine of the top 1**5**  Supplementary table 5
Genes (49): GFRA3 MNX1 HTR2A ZNF675 OTX2 VPS4B ZNF132 MSL3 ZNF274 SUMO1 KPNA3 SQSTM1 TRIM27 JTB TPM1 HBA2 MED12 GPR45 OR51F2 IGF2BP3 GALR1 TCF3 TFAM TM4SF4 SMAD1 DHX9 MGAM HTR5A NFKB2 MAN2B1 TRIM22 MCHR1 MYO18B MEOX2 RNGTT MCRS1 RYR1 YARS1 STT3A MKNK2 SAMD4A MELTF SMARCA1 SLC1A1 RORB OR5M3 SMARCE1 TNK2 NUP214

Column: 41598_2018_25357_MOESM4_ESM.xlsx-Pathway_database-Unnamed_573
Caption: we queried the induced DE genes in the MSigDB database32. Nine of the top 1**5**  Supplementary table 5
Genes (50): SLC1A2 GPR50 IGFBP3 KCNA1 STT3B HTR6 MSTN MAP2K6 MME ENDOU P2RX5 TNKS MDM2 TFAP2A TPM2 OR5M8 RYR3 MGAT4A HBB KPNB1 VPS72 MIP HTR2B NFKBIA TMSB4Y NUP50 SAP18 OR51G1 SUPT4H1 SMARCC1 SRC GH1 SNAI2 YWHAG ZNF281 MEPE DIABLO MYO1A TRIM28 GALR2 RNMT RPL6 TCF4 SMAD2 MDGA1 MED13 ZNF133 TRIM24 TSHR MOBP

Column: 41598_2018_25357_MOESM4_ESM.xlsx-Pathway_database-Unnamed_574
Caption: we queried the induced DE genes in the MSigDB database32. Nine of the top 1**5**  Supplementary table 5
Genes (49): GPR52 RPS6KA4 YWHAH MLANA SRPK1 TRIM29 SNAPC2 MEST IGFBP4 SCAP SMAD3 TP53RK MTAP MYO1C SCAMP1 PAFAH1B1 SLC1A3 OR5M9 MEP1A DLD TFAP2B HTR7 GHRH SMARCC2 ENG MGAT4B WRNIP1 STUB1 MED1 OR51G2 MOG KCNA2 KPTN TMX1 MED14 TRIM27 TCIRG1 RNPS1 NFKBIB GALR3 HBD MAP3K10 MMP1 NUP54 SUPT5H HTR3A TSPO NOAZFP TPM3

Column: 41598_2018_25357_MOESM4_ESM.xlsx-Pathway_database-Unnamed_575
Caption: we queried the induced DE genes in the MSigDB database32. Nine of the top 1**5**  Supplementary table 5
Genes (50): NUP62 TRIP11 MYO3A TAOK3 MED11 TYRO3 YWHAZ NFKBIE OR5P2 GPR55 DLEC1 TFAP2C OGA HTR3B OR51I1 MEP1B SLC1A4 SCAMP2 TPST1 ZNF346 MTERF1 ZNF140 PAFAH1B3 GHRHR SNAPC3 SMAD4 KRR1 MMP10 TPM4 TRIM28 SUMO1 KCNA3 GAS1 TNF HVCN1 ENOX2 IGHMBP2 SRPK2 MPPED2 MLNR CRIPTO SMARCD1 WWP1 RORB MAP3K11 MFNG HBE1 MED16 RPS6KA5 SCRT1

Column: 41598_2018_25357_MOESM4_ESM.xlsx-Pathway_database-Unnamed_576
Caption: we queried the induced DE genes in the MSigDB database32. Nine of the top 1**5**  Supplementary table 5
Genes (50): MED17 NUP88 ELP1 SCAMP3 MMP11 ZNF350 XRCC6 TPST2 RP9 ENPEP MID1IP1 SMARCD3 TRIP13 MAP3K20 MAP3K12 SSTR1 DLG4 GBA2 MED12 UNC13B SEPSECS KCNA4 TARBP2 MERTK ICAM1 NLRC4 TFAP4 SNAPC4 MPZL2 MYO6 HTR4 SMAD5 OR5P3 TPT1 MGP TNFAIP3 ZNF142 HBQ1 PAPSS1 ADGRG1 OR51I2 GHRL SLC1A5 TAF1 RREB1 TFAP2B LANCL2 MTF1 MMD TRIM29

Column: 41598_2018_25357_MOESM4_ESM.xlsx-Pathway_database-Unnamed_577
Caption: we queried the induced DE genes in the MSigDB database32. Nine of the top 1**5**  Supplementary table 5
Genes (50): OR8U3 MET MUTYH MMP12 SMAD7 SLC1A6 MRAS TFCP2 TRIP4 LBR ICAM2 ZNF346 PAPSS2 TFG TPX2 MME TRIP11 ZNF43 UNC5C HTR5A LAMTOR5 YAF2 TAOK3 MAP3K13 OR51L1 MYO9B RPL6 SSTR2 TAX1BP1 NIPSNAP2 MINK1 RSF1 KCNA5 DLG5 GHSR SMNDC1 TPTE ENPP1 GPR6 NLRC5 SNAPC5 NUP98 SCARB1 MED18 MED13 IKBKE ZNF146 SET TNFAIP8 MID1

Column: 41598_2018_25357_MOESM4_ESM.xlsx-Pathway_database-Unnamed_578
Caption: we queried the induced DE genes in the MSigDB database32. Nine of the top 1**5**  Supplementary table 5
Genes (50): HTR6 GCGR RO60 TNFRSF10D VDR SOCS5 YWHAH GIP TGFA HBZ SSTR3 SNF8 MRPL40 SLC1A7 MXD4 OR51M1 RPS14 ENPP2 NUTF2 ZNF155 TRPC4 SCARF1 TRAF6 TFDP1 RUNX1 MED21 TAX1BP3 MAP3K2 CRIPTO MMP13 SFTPD MED14 MIPEP NLRP1 DLGAP5 KCNA6 MINK1 MELTF MMP14 IKZF3 TRIP13 PARD3 LDB1 ZNF443 ZNF506 MYOM1 SMURF1 OR5T1 ICAM3 ADGRG2

Column: 41598_2018_25357_MOESM4_ESM.xlsx-Pathway_database-Unnamed_579
Caption: we queried the induced DE genes in the MSigDB database32. Nine of the top 1**5**  Supplementary table 5
Genes (48): TSC1 TESK2 TNFRSF18 MAP3K3 MED16 ICAM4 NLRP3 MIS12 GPR65 HCCS KCNB2 OR5T2 SCG2 TRIP4 ENPP3 PARD6B MMP15 HTR7 SSTR4 DMBT1 TRPS1 NAA15 TGFB1 SHH YY1 MSI1 RPS6KA4 NXF3 MYBBP1A VIPR1 RUNX2 OR51Q1 FYRD1 SOD1 ZNF157 MED22 MKKS SLC20A1 IL12A LDB2 MIP ZNF638 TRAF7 MMP14 SNX6 GCNT1 GIPR SNW1
